Source: Rummagene, which extracts columns of genes from supplementary tables. Genes are given as human symbols even where the study used another organism, and not in the table's order.

Genes (103): APOC1 CBS DOCK11 FANK1 SYNGR1 TNF E2F8 ANP32A OLFML3 SERPINF1 STYK1 ETV4 PIMREG IGFBP5 HJURP PLK1 ATG4A SCD COL6A3 INHBA PTTG1 IGFBP2 DEPDC1B SPATA18 MXRA7 LDB2 HEXB SERPIND1 BCL2L12 SHMT2 SERPINE3 IGF1R TOPBP1 TOB1 COL8A1 IL36RN SULF2 TBC1D9 IL18R1 MRPL48 NEURL1B PERP AREG TMEM35A BGN MDK KIF22 FGF9 SERPINB10 IGF1 INHBB TMTC1 SAMTOR DNMT1 ADAM8 SAT1 IL13RA2 EMILIN1 RBM24 RUNX1T1 AASS HEPH DNAI3 IL6 ESPL1 VEGFA OSTM1 FGF21 DNAAF11 NIPAL3 FAS SERPINA6 PTX3 DCHS1 EFEMP1 GFPT1 POSTN DAB2 ETS1 FGF14 BAIAP2L1 GUCY1B1 CDKN2A DBF4 PGM2L1 DYNLRB2 SERPINI2 GLS NXT2 RAB40B ATOSA SERPINB2 NCKAP5 ADAM18 AURKB FGF2 FILIP1L AOX1 KIF18B SNPH PREPL CENPA SCG2
Column: 43587_2023_442_MOESM5_ESM.xlsx-Figure_1-Unnamed_1

Genes (6): F11R C1QBP ICAM2 CTSZ CR1L ICAM1
Column: 43587_2023_Article_442.pdf-6-Unnamed_6

Paper: PMC10353934
